Gene lists read by software from the paper's tables and supplementary files (Rummagene). Names were converted to human gene symbols, whatever the organism studied; row order is not kept.

Genes (9): NCAM1, CD7, IL3RA, CD34, CD22, CD38, CD33, CD44, PTPRC
Column: 41375_2024_2203_MOESM1_ESM.pdf-2-Marker

Paper: PMC11147773
